Paper: PMC9616830 (part 1 of 10)
Source: Rummagene, which extracts columns of genes from supplementary tables. Genes are given as human symbols even where the study used another organism, and not in the table's order.

Column: 42003_2022_4093_MOESM3_ESM.csv--Zhang2019_Airway_secretory_cell
Caption: efforts, we performed DE analysis on the eight public scRNA-seq datasets presented in Table **1**  Supplementary Data 1
Genes (5): AQP3 MUC5AC MUC5B PIGR SCGB1A1

Column: 42003_2022_4093_MOESM3_ESM.csv--Zhang2019_Pancreatic_polypeptide_cell
Caption: efforts, we performed DE analysis on the eight public scRNA-seq datasets presented in Table **1**  Supplementary Data 1
Genes (18): AQP3 CARTPT CHN2 EGR3 ENTPD2 ETV1 ID2 ID4 LMO3 MEIS1 MEIS2 PAX6 PTGFR SERTM1 SLITRK6 THSD7A UBA2 ZNF506

Column: 42003_2022_4093_MOESM3_ESM.csv--Zhang2019_Astrocyte
Caption: efforts, we performed DE analysis on the eight public scRNA-seq datasets presented in Table **1**  Supplementary Data 1
Genes (24): ALDH1L1 AQP4 ATP13A4 BMPR1B C16orf89 CBS CHRDL1 CTH CYBRD1 FGFR3 GLI3 GLIS3 HGF ITGA7 ITGB4 NWD1 PAQR6 PPP1R3C RNF43 SLC14A1 SLC30A10 SLC4A4 SORCS2 TRIM66

Column: 42003_2022_4093_MOESM3_ESM.csv--Zhang2019_Neuron
Caption: efforts, we performed DE analysis on the eight public scRNA-seq datasets presented in Table **1**  Supplementary Data 1
Genes (26): ARMH4 CDO1 CNTN4 COBL DCN DLX1 DLX2 DLX5 DLX6 DPYSL5 ELAPOR1 GLRA2 GRIA3 KCNK1 KDR LNX1 LRRTM3 NELL1 NFASC NXPH1 PNOC RELN SLC10A4 SLITRK1 SST TMEM130

Column: 42003_2022_4093_MOESM3_ESM.csv--Zhang2019_Endothelial_cell
Caption: efforts, we performed DE analysis on the eight public scRNA-seq datasets presented in Table **1**  Supplementary Data 1
Genes (207): A2M ABCB7 ACYP1 ADGRL2 AEBP1 AKAP12 ANO10 ANP32E ANXA2 AP1S2 ARL4A ARL8B ARMCX2 BBS4 BCAT1 BCHE BIN1 BIRC5 BNIP3 BRD3 BUB1B BUB3 C22orf39 CARD8 CASP7 CBX1 CCNG1 CD34 CDC42EP2 CDCA5 CDK13 CDKN1C CENPK CENPN CENPU CEP152 CES2 CKS1B CMTM7 COL6A2 COTL1 CPAP CTDSPL2 DAB2 DDAH2 DLGAP5 DNAJC1 DNMT1 DNTTIP2 DPH3 DPYSL2 DTYMK EFHC1 EIF2S3 EIF4E ELF1 ELK3 ENTPD1 EPHB4 ETS2 F2R FANCI FGFR1 FIRRM FKBP1A FLRT2 FN1 FSTL1 GARRE1 GGH GLTP GMDS GNG11 GPC3 GPCPD1 GPR161 GYPC H1-4 H2AZ1 H4C3 HAPLN1 HELLS HLA-E HMGB1 HMGB3 HMGN2 HNRNPD HSPB1 HYCC1 IDH2 IFI16 IFT27 INVS ITGA5 ITGAE ITGB3BP ITM2A JAM3 KIF20B KIF22 KIF23 KLHL7 KNTC1 LAMA4 LDB2 LDHA LIFR LIMS1 LMNB2 LMO4 LRRN3 MAN1A1 MARCKS MCUR1 MDK MEIS2 MGMT MRPL13 MRPS34 MYD88 MYH10 MYO1C MZT1 NCAPH NFIB NR2F2 NRP1 NSMCE2 NSMCE4A NUDT1 PCDH17 PCOLCE PDCL PDE6D PEAR1 PFN1 PLK2 POLK POLR2E PPIH PPP6C PROCR PRR11 PSMB3 PTEN PTGR3 PTMA PTN PTTG1 RAB1B RAD51 RAMP2 RANBP1 RASGRP3 RCBTB2 RCHY1 RFWD3 RPAP2 S100A4 SASH1 SERPING1 SH3BGRL3 SKA2 SLC35E3 SLC39A9 SLIT2 SMAD1 SMTN SNAI2 SNAP47 SNRPD1 SOX4 SPAG5 SPATS2L SPTBN1 SSBP2 ST6GAL1 ST8SIA1 STMN1 STX7 TACC3 THOC3 THY1 TIMP3 TMEM107 TMEM116 TMSB15A TMSB4X TSPAN12 TSPAN4 TSPO TTK TUBB TUBB6 WDHD1 WDR76 WWOX XRCC5 ZBTB2 ZBTB44 ZCCHC24 ZEB1 ZNF195 ZNF286A ZNF362 ZNF521 ZNF652

Column: 42003_2022_4093_MOESM3_ESM.csv--Zhang2019_Definitive_endoderm_cell
Caption: efforts, we performed DE analysis on the eight public scRNA-seq datasets presented in Table **1**  Supplementary Data 1
Genes (5): CER1 CXCR4 EOMES GATA6 LEFTY1

Column: 42003_2022_4093_MOESM3_ESM.csv--Zhang2019_Lung_epithelial_cell
Caption: efforts, we performed DE analysis on the eight public scRNA-seq datasets presented in Table **1**  Supplementary Data 1
Genes (6): ABCA3 LPCAT1 NAPSA SFTPB SFTPC SLC34A2

Column: 42003_2022_4093_MOESM3_ESM.csv--Zhang2019_Idiopathic_pulmonary_fibrosis_cell
Caption: efforts, we performed DE analysis on the eight public scRNA-seq datasets presented in Table **1**  Supplementary Data 1
Genes (15): AKT2 COL1A1 IL10 KRT14 KRT5 LTBP4 MUC5AC MUC5B NGFR PDPN PLA2G4C SCGB1A1 SLC26A8 SPDEF TP63

Column: 42003_2022_4093_MOESM3_ESM.csv--Zhang2019_Epithelial_cell
Caption: efforts, we performed DE analysis on the eight public scRNA-seq datasets presented in Table **1**  Supplementary Data 1
Genes (8): CD24 CDH1 CLDN4 DSP EPCAM KRT18 KRT19 OCLN

Column: 42003_2022_4093_MOESM3_ESM.csv--Zhang2019_Spermatogonial_stem_cell
Caption: efforts, we performed DE analysis on the eight public scRNA-seq datasets presented in Table **1**  Supplementary Data 1
Genes (6): BCL6 ETV5 FGFR3 GFRA1 ID4 SALL4

Column: 42003_2022_4093_MOESM3_ESM.csv--Zhang2019_Spermatogonium
Caption: efforts, we performed DE analysis on the eight public scRNA-seq datasets presented in Table **1**  Supplementary Data 1
Genes (6): KIT NR6A1 SOHLH2 SSX3 SYCE3 SYCP3

Column: 42003_2022_4093_MOESM3_ESM.csv--Zhang2019_Regulatory_T_Treg_cell
Caption: efforts, we performed DE analysis on the eight public scRNA-seq datasets presented in Table **1**  Supplementary Data 1
Genes (416): ABI2 ACOT9 ACP5 ACSL4 ACTA2 ACTR3C ADAM10 ADAT2 ADCY3 ADI1 ADORA2A ADPRH AFTPH AKAP5 AKIP1 AKIRIN2 ALDH3A2 ANKRD10 APLP2 ARHGAP9 ARHGEF12 ARID5B ARPC1A ARPC1B ARPP19 ASB2 ASXL2 ATOX1 ATP13A3 ATP1B1 ATP6V0A1 ATP6V1C2 BACH1 BATF BBLN BEX3 BIRC3 BST2 BTG3 C21orf91 C3AR1 C7orf25 CACYBP CADM1 CALM3 CARD16 CASP1 CBX5 CCDC141 CCDC22 CCDC50 CCND2 CCNG2 CCR1 CCR4 CCR8 CD177 CD27 CD58 CD59 CD7 CD70 CD74 CD79B CD80 CD82 CD83 CDIP1 CDKN1A CDKN2A CEACAM1 CKAP2 CLEC7A CLIP1 CLNK CMTM6 COG1 COL9A2 COMMD3 COPZ1 CORO1B COX5A CREB3L2 CREM CSF1 CSF2RB CTLA4 CTNNA1 CTNNB1 CTSA CTSC CTSD CTTNBP2NL CXCR3 CXCR6 DDB2 DDIT4 DDX24 DNPH1 DPYSL2 DUSP10 DUSP16 DUSP4 DYNC1I2 DYNLL1 DYNLRB1 EBI3 ECH1 EDARADD EIF4H ENO1 ENTPD1 EPSTI1 ERI1 ETV7 F5 FAM110A FAM53B FANCL FANK1 FAS FBLN7 FKBP1A FMNL3 FOXO1 FOXP3 FYCO1 GABARAP GABARAPL1 GABPB1 GADD45A GADD45G GALM GAPDH GATA3 GBP2 GBP4 GBP5 GCNT1 GK GLRX GOLGA8A GOLGA8B GOT2 GPI GPX1 GRINA GRN GSTO1 GTF3C6 HACD1 HADHA HADHB HAVCR2 HDAC7 HDIP1 HERPUD1 HLA-DMA HLA-DQA1 HNRNPLL HPGD HPRT1 HPSE HSD17B10 HSPA1A HSPA1B HSPB1 HTATIP2 ICA1 ICAM3 ICOS IFI6 IFNAR2 IGFLR1 IKZF2 IKZF4 IL10RB IL12RB1 IL12RB2 IL1R1 IL1R2 IL21R IL2RA IL2RB IL32 INPP1 INPP5F IRF4 IRF5 IRF9 ISG15 ISOC1 KAT2B KCNN4 KDM5B KIF20B KIF5B LAIR2 LAP3 LAPTM4A LAPTM4B LASP1 LAT2 LAYN LDLRAD4 LEPROT LGALS3 LMBRD1 LMCD1 LOC389831 LRPAP1 LRRC61 LTA LY75 LY75-CD302 LYST MAF MAGEH1 MAN1A2 MAP1LC3A MAP2K3 MAPKAPK3 MAST4 MBOAT7 MCCC2 MCL1 MCM5 METTL8 MGAT1 MICAL2 MIIP MRPS6 MX1 MYO1E MYO5A MYO5C MZB1 NAB1 NAMPT NAPA NBR1 NCF4 NCOA3 NDFIP2 NDUFA13 NDUFC2 NDUFC2-KCTD14 NEDD9 NFAT5 NINJ1 NINJ2 NME3 NPC2 NPTN NSF NUDT5 OAS1 OAS3 OCIAD2 OS9 OTUD5 P2RY10 PAIP2 PAK2 PARK7 PCK2 PDE4A PDIA6 PELI1 PGK1 PHACTR2 PHLDA1 PHPT1 PHTF2 PIM2 PIM3 PKM PLEKHG2 PLTP PMAIP1 POU2F2 PPM1G PPP1CB PRDM1 PRDX1 PRDX3 PRDX5 PRKAR1A PRNP PSEN1 PSMA2 PSMB1 PSMB3 PSMB6 PSMC2 PSMD11 PTP4A3 PTPRJ PTTG1 RAB11FIP1 RAP1A RBPJ RCBTB1 RFX5 RGS1 RHBDD2 RHOC RNF187 RPS27L RTKN2 SAMSN1 SAT1 SCO2 SDC4 SDF4 SEC14L1 SEC61A2 SERPINB9 SERPINE2 SFT2D1 SGMS1 SGPP1 SGSH SH2D2A SH3BGRL SIRPG SLA SLAMF1 SLC12A6 SLC16A1 SLC25A38 SLC35F2 SLC3A2 SLC41A1 SLC5A3 SMC4 SMPD3 SMS SNX9 SOX4 SPATS2L SPOCK2 SQSTM1 SRA1 SSH1 STAM STAMBPL1 STARD7 SUMO1 SUOX SURF4 SYNGR2 TBC1D4 TBC1D8 TET2 TFRC THADA TIGIT TLK1 TM9SF2 TMEM154 TMT1A TMX1 TNFAIP3 TNFRSF13B TNFRSF18 TNFRSF1B TNFRSF4 TNFRSF8 TNFRSF9 TNIP1 TNIP3 TNS3 TOM1 TOX TOX2 TP53INP1 TPI1 TPMT TPP1 TRAF1 TRAF3 TRIM69 TRPS1 TSPAN13 TSPYL2 TTN TTYH3 TULP4 TYMP UBE2L6 UBE2N UCP2 UGP2 USP48 UXS1 VAV3 VCF1 VCP VDR VEZT VMP1 VPS54 WDFY1 WDR83OS WHRN WSB1 YJEFN3 ZBED2 ZBTB32 ZC2HC1A ZC3H12D ZC3H7A ZFP36L1 ZNF280C ZNF292

Column: 42003_2022_4093_MOESM3_ESM.csv--Zhang2019_B_cell
Caption: efforts, we performed DE analysis on the eight public scRNA-seq datasets presented in Table **1**  Supplementary Data 1
Genes (225): ABCB4 ACSM3 ADAM28 AFF3 AFF4 AIDA AIM2 ANKRD13A ANKRD44 AP1S3 ARHGAP24 ARID5B ATP2B1 BACH2 BANK1 BCAS4 BCL11A BCL7A BEND5 BIRC3 BLK BLNK BTLA C17orf67 CBFA2T3 CCDC191 CCR6 CCR7 CCSER1 CD19 CD200 CD22 CD24 CD37 CD40 CD52 CD55 CD69 CD74 CD79A CD79B CD83 CDCA7L CEPT1 CERS4 CHD7 CLMB COBLL1 COL19A1 COL4A4 COL9A3 CPNE5 CR2 CSNK1G3 CXCR4 CXCR5 CXXC5 CYB561A3 CYFIP2 DAPP1 DHTKD1 DRAM2 EAF2 EBF1 EEF1B2 EEF2 ERP29 FAM177B FCER2 FCMR FCRL1 FCRL2 FCRL5 FCRLA GALNTL6 GLRA3 GNB5 GNG7 GPM6A GPR18 GPR183 HHEX HIP1R HLA-DMA HLA-DMB HLA-DOB HLA-DPA1 HLA-DPB1 HLA-DQA1 HLA-DQB1 HLA-DRA HLA-DRB1 HLA-DRB5 HRK HSH2D HVCN1 ID3 IFT57 IGLL5 IL12A IL6 INPP5D INTU IRF8 ISG20 JADE3 JCHAIN KHDRBS2 KLF2 LCN8 LTB LY9 LYN MARCKSL1 MEF2C MFN1 MGAT5 MICAL3 MS4A1 MTSS1 MYC NCF1 NFKBID NIBAN3 NPM1 NR4A1 NT5E NUAK2 OAZ1 ODC1 ORAI2 OSBPL10 P2RX5 PARP1 PARP15 PAWR PAX5 PCDH9 PDLIM1 PEG10 PHACTR1 PKHD1L1 PKIG PLAC8 PLEKHF2 PLEKHG7 PNOC POU2AF1 POU2F2 PPM1K PRCD PRDM2 PRDM4 PRKCB PTPRK QRSL1 RAB30 RALGPS2 RASGRP2 RASGRP3 RASSF6 RCSD1 RHOBTB2 RIC3 RNASE6 RNASET2 RPL22 RPL22L1 RPS11 RPS13 RRAS2 SAV1 SC5D SCIMP SEL1L3 SELL SEMA4B SETBP1 SHISA8 SIDT1 SIDT2 SMARCB1 SMC6 SMIM14 SNN SNX2 SNX22 SNX29 SOBP SP110 SP140 SPIB SSPN ST6GAL1 STAG3 STAP1 STEAP1B STRBP STX7 SWAP70 SYPL1 TAGAP TCF4 TCL1A TCOF1 TFEB TIPIN TLE1 TLR10 TMEM154 TMEM243 TNFRSF13B TNFRSF13C TPD52 TSPAN13 UGT8 UVRAG VPREB3 ZBED5 ZDHHC21 ZNF107 ZNF296 ZNF532 ZNF860 ZNF90

Column: 42003_2022_4093_MOESM3_ESM.csv--Zhang2019_Macrophage
Caption: efforts, we performed DE analysis on the eight public scRNA-seq datasets presented in Table **1**  Supplementary Data 1
Genes (6): AIF1 CD14 CD163 CD209 CD53 CSF1R

Column: 42003_2022_4093_MOESM3_ESM.csv--Zhang2019_Natural_killer_cell
Caption: efforts, we performed DE analysis on the eight public scRNA-seq datasets presented in Table **1**  Supplementary Data 1
Genes (6): CCL3 CD160 CD247 GNLY GZMB NKG7

Column: 42003_2022_4093_MOESM3_ESM.csv--Zhang2019_Hematopoietic_cell
Caption: efforts, we performed DE analysis on the eight public scRNA-seq datasets presented in Table **1**  Supplementary Data 1
Genes (11): CD19 CD34 CD38 CD3E CD4 CD8A IL3RA ITGAM MS4A1 PTPRC THY1

Column: 42003_2022_4093_MOESM3_ESM.csv--Zhang2019_Plasmacytoid_dendritic_cell
Caption: efforts, we performed DE analysis on the eight public scRNA-seq datasets presented in Table **1**  Supplementary Data 1
Genes (317): ABCA2 ABCA7 ABHD15 ABI2 ADA ADAM19 AFG2A AHCY AHI1 AHNAK2 ALDH5A1 ALG2 ALOX5AP ANKRD36 ANKRD36B ANKS3 APP ARHGEF4 ARL6IP6 ASPH ATP13A2 ATP2A3 B4GALT1 BCL11A BEX4 BLNK BTAF1 CARD11 CCDC50 CCDC69 CCR2 CCS CD164 CD2AP CD99 CDCA7L CEP135 CLCN5 CLEC4C CLIC3 CLN8 CMKLR1 CNP COBLL1 COL24A1 CREB3L2 CRIM1 CRYM CSF2RB CSNK1E CTNS CTSB CUX2 CXCR3 CYP46A1 CYSLTR1 CYTH4 DAAM1 DAB2 DAPK2 DCK DCPS DENND5B DERL3 DHRS7 DHTKD1 DPPA4 DSN1 DUSP5 EFHC1 EGLN3 EIF4A3 EMB EPHB1 ERN1 ERP29 FAABTP FCHSD2 FHIP1A FKBP2 FLNB FMNL3 FOXRED2 FUT7 FZD3 GAB1 GALNT2 GAPT GAS6 GGA2 GLCE GNG7 GPM6B GPR183 GZMB HERPUD1 HIGD1A HNRNPA1L2 HPS4 HSP90B1 IDH3A IFI44L IGFBP3 IGFLR1 IL3RA IQGAP2 IRF2BP2 IRF4 IRF7 IRF8 ITGAE ITM2C ITPR1 ITPR2 KANK1 KIRREL3 KRR1 KRT5 LAIR1 LAMP5 LGMN LILRA4 LILRB4 LIME1 LMAN1 LRP8 LRRC36 LTB LY9 MAGED1 MAN2B1 MAP1A MAP2K6 MAP4K4 MAPKAPK2 MCOLN2 MDFIC MDN1 MEF2D MFSD2A MGAT4A MIF4GD MILR1 MRPL36 MS4A6A MYB MYBL2 MYO1E MZB1 N4BP2 N4BP2L1 NAPSA NCF1 NEK8 NFATC2IP NFX1 NGLY1 NIBAN3 NICN1 NOP56 NOTCH4 NPC1 NPC2 NRP1 NUCB2 OCLN OFD1 OGT P2RY14 P2RY6 P4HB PACSIN1 PAFAH2 PAIP1 PAPLN PARK7 PARP10 PCMTD1 PCYOX1 PDCD4 PDIA4 PFKFB2 PFKP PHC3 PHEX PHLPP2 PIK3CD PLAAT3 PLAC8 PLD4 PLP2 PLXNA4 POLB PPARA PPFIBP1 PPM1J PPM1K PPP1R14B PPP6R1 PTCRA PTK7 PTPRCAP PTPRS QDPR RABGAP1L RASD1 RCL1 RNASE6 RNASEH2B RNASET2 RNF5 RRBP1 RREB1 RUNX2 S100PBP SBDS SCAMP5 SCARB2 SCN9A SEC11C SEC61A1 SEC61B SEC61G SEL1L3 SELL SERPINF1 SERTAD2 SETBP1 SFT2D2 SGSM3 SIDT1 SIT1 SIVA1 SLA2 SLC12A2 SLC12A3 SLC15A4 SLC20A1 SLC23A2 SLC2A1 SLC33A1 SLC38A1 SLC38A2 SLC3A2 SLC7A11 SLC7A5 SMC6 SMPD3 SND1 SNRNP25 SNRPN SORL1 SP4 SPCS1 SPIB SPICE1 SPNS3 SPON2 SSR4 ST3GAL2 ST3GAL4 ST6GALNAC4 STAMBPL1 STMN1 STRBP STT3A SULF2 SUSD1 SYS1 TACC1 TASP1 TATDN3 TAX1BP3 TBC1D4 TBCC TCF4 TCL1A TEX2 TGFBI TGFBR2 TLR7 TMEM109 TMEM63A TMIGD2 TNFAIP3 TNFRSF21 TP53I11 TP53I13 TPM2 TPST2 TRAF4 TRAM1 TRDMT1 TRIM74 TRRAP TSPAN13 TSPAN3 TTC24 TUBB6 TULP4 TXN TXNDC5 UBA5 UBE2J1 UGCG USP11 USP24 VAMP1 VEGFB VIPR2 ZBTB33 ZDHHC17 ZDHHC4 ZFAT ZFYVE26 ZNF506 ZNF527

Column: 42003_2022_4093_MOESM3_ESM.csv--Zhang2019_Oligodendrocyte
Caption: efforts, we performed DE analysis on the eight public scRNA-seq datasets presented in Table **1**  Supplementary Data 1
Genes (29): ADAMTS4 ASPA CDK18 CLDN11 CNP DAAM2 DPYD ERMN FA2H GJB1 GPR37 GRM3 GSN KCNH8 KLK6 LGI3 LPAR1 MAG MAL MAP6D1 MBP MOBP OPALIN PLEKHB1 PLP1 PPP1R14A SEC14L5 SHC4 UGT8

Column: 42003_2022_4093_MOESM3_ESM.csv--Zhang2019_Trophectoderm_cell
Caption: efforts, we performed DE analysis on the eight public scRNA-seq datasets presented in Table **1**  Supplementary Data 1
Genes (100): ABCG2 ACTN1 ADAM15 ADK ALPP ANKRD6 ANXA6 ARHGAP23 ARHGEF26 ATP6V0A4 ATP6V1B1 ATP8B1 BASP1 C4BPB CAST CD24 CD53 CITED4 CLDN10 CLDN3 CLDN4 CYP26A1 DAB2 DNAJC6 EFNA1 ELOVL6 EMP2 ENPEP FABP3 FASN FBXL18 FHL2 FOLR1 FRMD4B GAB2 GALNT10 GATA2 GATA3 GLIPR2 GM2A GPRC5A GREB1L GRHL2 HIP1 IFT25 JDP2 KRT18 KRT19 KRT8 LAD1 LARGE2 LRP2 LRRFIP1 MYC MYCT1 MYL11 MYO6 MYOF NIM1K NPC2 OLFML1 OSBPL6 PALLD PDGFA PDLIM1 PIP5K1B PLAC8 PPME1 PPT1 PRSS8 PTGES PWWP2B RAB25 RFLNB S100A16 S100A6 SH3GL3 SLC12A3 SLC19A3 SLC28A3 SLC34A2 SLC7A2 SLC7A4 SLC7A5 SUN3 SYBU TACSTD2 TAGLN2 TCF7L1 TEAD1 TET2 TFRC TGFBR3 TMEM106C TMEM171 TMPRSS13 TMPRSS2 TSPAN15 VAMP8 WNT7A

Column: 42003_2022_4093_MOESM3_ESM.csv--Zhang2019_Primitive_endoderm_cell
Caption: efforts, we performed DE analysis on the eight public scRNA-seq datasets presented in Table **1**  Supplementary Data 1
Genes (95): ABHD6 ADD3 ALDH1A1 AMBN AMOTL1 ANKRD1 APOA1 APOA2 BMP2 BMP6 CACHD1 CADM1 CALCR CAMK2D CARMIL1 CDH11 CDH2 CELA3A CELA3B CERS6 CMBL CNIH3 COL18A1 COL4A1 COL4A2 CPN1 CTSE DENND2C DEPDC7 DPP4 DUSP4 DYNLT3 EDEM1 FGG FLRT3 FN1 FOXA2 FRMD6 FRZB FST GASK1B GATA4 GATA6 GCKR GCNT3 GNA13 GPC3 GPR161 HABP2 HMGCR HNF1B HNF4A ID2 IGF1 ITIH5 KCNJ16 KIFAP3 KIT MAP2K6 MARCKS MTTP MYL4 NANOG NID1 NID2 OTX2 P3H1 P4HA1 PAPSS1 PDGFRA PDPN PGM1 PHLDB2 PIK3R1 PITX2 POMC PRCP PROS1 PTK2B RGS5 RNASE1 ROBO1 RSPO3 SALL1 SERPINE2 SLCO2A1 SMAD9 SP8 SYT13 TMEM123 TMEM88 TNIP3 TRIM2 VIL1 VWA5A

Column: 42003_2022_4093_MOESM3_ESM.csv--Zhang2019_Epiblast_cell
Caption: efforts, we performed DE analysis on the eight public scRNA-seq datasets presented in Table **1**  Supplementary Data 1
Genes (94): AARS2 ABHD12B ACE ANKRD45 APOBEC3C APOBEC3D ARGFX ASH2L ATP8B2 BCOR BTLA CAMKV CAPG CASP8 CBFA2T2 CCDC80 CDHR1 CFLAR CHST2 CPT1A CREBL2 CRIPTO CRIPTO3 CXCL12 DND1 DOCK6 DPPA2 DPPA4 DPPA5 ETV1 ETV4 FAM124A FAM234A FBP1 FGF4 GDF3 GGT1 GK GPRC5C GUCA1A HEY2 IFITM1 IGSF1 IL23A KLF17 LAPTM4B LDLRAP1 LIM2 LRP4 MAN1C1 MAP4K1 MT1X MUC4 NANOG NGEF NLRP9 NODAL NRBP2 PBX3 PIM2 PITPNM2 PLA2G4F POU5F1 PRDM14 PRUNE2 PSORS1C2 RASD1 RRAD SAT1 SERINC5 SERPINB6 SH3PXD2A SHPK SLC16A9 SLC25A12 SOX2 ST6GALNAC3 SUSD2 TBC1D16 TENT5B TNFRSF8 TRIM56 UBTD1 UNC5B UPP1 USP28 UTF1 VASH2 VENTX VSNL1 WNT3 ZIC3 ZSCAN10 ZYG11A

Column: 42003_2022_4093_MOESM3_ESM.csv--Zhang2019_Neural_progenitor_cell
Caption: efforts, we performed DE analysis on the eight public scRNA-seq datasets presented in Table **1**  Supplementary Data 1
Genes (165): ANP32E APOLD1 ASPM ATAD2 AURKB BIRC5 BTG3 BUB1 BUB3 C21orf58 CCNA2 CCNB1 CCNB2 CDC20 CDCA3 CDCA4 CDCA5 CDCA7 CDK1 CDKN3 CDON CENPF CENPK CENPM CENPN CENPU CENPW CHL1 CKAP2 CKAP2L CKS1B CKS2 CLIC1 CLSPN CNTLN CREB5 DACH1 DCX DEPDC1B DHFR DLGAP5 DTYMK DUT DYNC2I2 EFNB1 EMX1 EMX2 EOMES FBXO5 FEN1 GAP43 GINS2 GLI3 GMNN GNG2 GNG5 GTSE1 H2AX H2AZ1 H2AZ2 H4C3 HAT1 HELLS HES1 HJURP HMGB2 HMGB3 HMGN2 HSPB1 ID4 IGF2BP1 ITGB3BP KIF11 KIF15 KIF22 KIF23 KIF2C KNSTRN KPNA2 LDHA LMO3 LMO4 MAD2L1 MAPT MCM2 MCM3 MCM4 MCM5 MCM6 MCM7 MDK MEF2C MELK MFAP2 MIS18BP1 MKI67 MYT1L NDC80 NOTCH1 NRXN1 NSG1 NTM NUF2 NUSAP1 OIP5 ORC6 OTX1 PAICS PAX6 PBK PCLAF PCNA PCSK1N PHGDH PIMREG PLIN2 PLPP3 PRC1 PRR11 PTTG1 RAB3A RBFOX2 RCN1 RNASEH2A RPA3 RPS27L RRM1 RRM2 RTN1 RUNX1T1 SCG3 SFRP1 SFRP2 SGO1 SGO2 SHTN1 SINHCAF SLA SMC2 SMC4 SNAP25 SNRPB SOX3 SOX9 SPAG5 SPC25 STMN2 SYT1 TACC3 TAGLN2 TGIF1 TMEM98 TMPO TOP2A TPX2 TUBA1B TUBB4B UBE2C UBE2T UCP2 UHRF1 VIM ZEB2 ZFHX4 ZWINT

Column: 42003_2022_4093_MOESM3_ESM.csv--Zhang2019_Interneuron
Caption: efforts, we performed DE analysis on the eight public scRNA-seq datasets presented in Table **1**  Supplementary Data 1
Genes (32): ARX CELF4 CKS2 CXCR4 DLX1 DLX2 DLX5 ERBB4 FDFT1 GAD1 GAD2 GNG5 HMGB2 IGFBPL1 INA LDHA LHX6 MAF MDK MEF2C NEUROD1 NEUROD6 NRXN3 PDE4DIP PHLDA1 PLS3 PPP1R17 PTPRZ1 PTTG1 UBE2C UBE2T VIM

Column: 42003_2022_4093_MOESM3_ESM.csv--Zhang2019_Oligodendrocyte_progenitor_cell
Caption: efforts, we performed DE analysis on the eight public scRNA-seq datasets presented in Table **1**  Supplementary Data 1
Genes (110): ABRACL ALCAM ANGPTL2 ANXA5 APOD ARC ARL4A B2M BCAN BCHE BCL11A BRINP3 C2orf80 CA10 CADM2 CD24 CD63 CD82 CD9 CNP CNTN1 COL20A1 COL9A1 CSPG5 CSRP2 CST3 DBI DCX DUSP6 EDNRB ELAVL4 ENC1 EPB41L2 EPN2 ETV1 ETV5 FIBIN GATM GNG7 GPM6B GPR17 GRID2 IGFBPL1 ITGB8 ITM2C KANK1 LHFPL3 LIMA1 LMF1 LRRC4C LSAMP LUZP2 MLLT11 MMP2 MT3 NEUROD2 NEUROD6 NKAIN4 NKX2-2 NOVA1 NSG1 NXPH1 OCIAD2 OLIG1 OLIG2 OMG PCDH15 PDE4B PDGFRA PLAT PLEKHB1 PLLP PMP2 PON2 PSAT1 PTN PTPRZ1 RAB31 RAMP1 RFTN2 RHOC RND3 RTN1 S100B SCD5 SCN1A SCRG1 SEMA5A SERPINE2 SEZ6L SHTN1 SIRT2 SLC35F1 SLITRK2 SOX10 SOX4 SOX6 SOX8 SPARC SPATA6 SPRY1 SPRY4 STMN2 SYT1 TMSB10 TRIB2 TSC22D4 TSPAN7 TTYH1 TUBB3

Column: 42003_2022_4093_MOESM3_ESM.csv--Zhang2019_Microglial_cell
Caption: efforts, we performed DE analysis on the eight public scRNA-seq datasets presented in Table **1**  Supplementary Data 1
Genes (14): ADORA3 ADRB2 BHLHE41 BIN1 CCL4 KLF2 NAV3 P2RY12 RHOB SALL1 SIGLEC8 SLC1A3 SPRY1 TAL1

Column: 42003_2022_4093_MOESM3_ESM.csv--Zhang2019_Cancer_stem_cell
Caption: efforts, we performed DE analysis on the eight public scRNA-seq datasets presented in Table **1**  Supplementary Data 1
Genes (6): ANPEP CD24 CD44 EPCAM PROM1 THY1

Column: 42003_2022_4093_MOESM3_ESM.csv--Zhang2019_Naive_CD8_T_cell
Caption: efforts, we performed DE analysis on the eight public scRNA-seq datasets presented in Table **1**  Supplementary Data 1
Genes (92): ABLIM1 ACTN1 AIF1 APBA2 APEX1 ARHGAP45 ARHGEF18 ATM BACH2 BEX4 C1orf162 CA6 CAMK4 CCR7 CD248 CD55 CEP68 COQ8A DGKA EEF2 EEIG1 EIF3E EIF3L EPHX2 EXOSC8 FAM117B FKBP5 FOXP1 GCSAM GIMAP2 GPR155 GPR183 IGF1R ITFG2 LDHB LDLRAP1 LEF1 LMO7 LRRC75A LRRN3 MAL MAML2 MLXIP MYC NDFIP1 NELL2 NOG NOSIP NPAT NPM1 NT5E OXNAD1 PASK PDE3B PDK1 PIK3IP1 PLEKHB1 PSIP1 R3HDM4 RACK1 RASGRP2 RCAN3 RIC3 RPS8 SCML4 SELL SERINC5 SGSM3 SH3YL1 SMAP2 SNED1 SNURF SPINT2 SPTBN1 STMN3 TCF7 THAP7 THEM4 TMEM123 TMEM204 TMEM63A TNFSF8 TOMM7 TPCN1 TRABD2A TRAP1 TRMT1 TXK UBQLN2 VIPR1 WDR43 ZNF101

Column: 42003_2022_4093_MOESM3_ESM.csv--Zhang2019_Effector_CD8_memory_T_Tem_cell
Caption: efforts, we performed DE analysis on the eight public scRNA-seq datasets presented in Table **1**  Supplementary Data 1
Genes (81): ADAM8 ADGRG1 ADRB2 AGTPBP1 AHNAK ARHGAP25 ARL4C BIN2 C12orf75 C1orf21 CAPN2 CASP8 CD300A CEP78 CX3CR1 DSTN EFHD2 EMP3 FCGR3A FCGR3B FCRL6 FGFBP2 FGR FLNA GAB3 GK5 GLUL GNLY GZMB GZMH ITGAM KCNAB2 KLRD1 KLRF1 LGALS1 LILRB1 LITAF LLGL2 LPCAT1 MBP MTSS1 MYO1F MYO1G NHERF1 OSBPL5 PATL2 PIK3R5 PLEK PLEKHG3 POFUT4 PRKCB PRSS23 PXN RAP1B RAP1GAP2 RAP2B RASSF1 RGS19 RNF166 S1PR5 SAMD3 SH3BP5 SLC2A1 SLCO4C1 SPON2 SRPK2 STK10 SYNE1 TAGLN2 TBX21 TGFBR3 TM4SF19 TPST2 TTC16 TTC38 USP28 VCL VEZF1 WDR37 ZEB2 ZNF600

Column: 42003_2022_4093_MOESM3_ESM.csv--Zhang2019_Mucosal-associated_invariant_T_cell
Caption: efforts, we performed DE analysis on the eight public scRNA-seq datasets presented in Table **1**  Supplementary Data 1
Genes (68): ADAM12 APOL3 B3GALT2 CCR1 CCR2 CCR6 CD160 CD40LG CEBPD CERK COLQ CTSH DKK3 DPP4 DUSP1 EDEM2 ERN1 FKBP11 FLT4 GALC GPR171 GPR65 GYG1 HACL1 HPGD IFNGR1 IKZF2 IL12RB2 IL18R1 IL18RAP IL23R IL4I1 JAML KLRB1 LST1 LTK MBOAT1 ME1 MKNK1 NCR3 NFKBIA NR1D1 NRIP1 ODF2L P2RY14 PBXIP1 PDK3 PHACTR2 PNP PRNP RORA RORC RUNX2 SESN1 SLAMF1 SLC4A10 SPOCK2 SYTL2 TBC1D31 TC2N TLE1 TMEM71 TMIGD2 TNF TRAT1 TSPAN15 TTC39C ZBTB16

Column: 42003_2022_4093_MOESM3_ESM.csv--Zhang2019_Exhausted_CD8_T_cell
Caption: efforts, we performed DE analysis on the eight public scRNA-seq datasets presented in Table **1**  Supplementary Data 1
Genes (259): ABCG1 ACP5 ACSL4 ACTN4 AFAP1L2 AHI1 AIP AKAP5 ANKRD10 ANXA5 APOBEC3C APOBEC3D APOBEC3F APOBEC3G ARHGAP9 ARID5B ARL3 ARNT ARPC1B ASB2 ATP10D ATP8B4 ATXN1 BATF BCL2L11 BLOC1S2 BST2 BTG3 CALCOCO2 CALM3 CAMK1 CAPZA2 CASP3 CAT CBLB CCDC141 CCL3 CCND2 CD200 CD27 CD2BP2 CD38 CD63 CD7 CD70 CD82 CD84 CHST12 CLNK CLSTN3 COQ10B COTL1 CREM CSF1 CSNK2B CTLA4 CTNNA1 CTNNB1 CTSB CTSD CXCL13 CXCR6 DCAF11 DDX60 DGKH DRAP1 DUSP4 EID1 ENTPD1 EPSTI1 ETNK1 ETV1 EWSR1 FAM3C FASLG FIBP FKBP1A FUT8 GABARAPL1 GALM GALNT2 GAPDH GATA3 GBP1 GBP2 GBP4 GCNT1 GFOD1 GGA2 GLDC GMDS GOLIM4 GPD2 GSTO1 GTF2I HAVCR2 HLA-DMA HLA-DRA HMOX1 HNRNPLL ICAM3 ICOS ID2 ID3 IFI16 IFI27L2 IFI35 IFI6 IFNG IGFLR1 IKZF3 IL21R IL2RB INPP5F IRF2 IRF9 ITGAE ITM2A JMJD4 KIF20B KIR2DL4 KLRC4 KRT86 LAG3 LAT2 LAYN LDHA LIMK1 LIMS1 LSM2 LSP1 LY6E LY6G5B LYST MAD2L2 MAP2K3 MAPKAPK3 MAPRE2 MCL1 MIS18BP1 MS4A6A MTHFD1 MTHFD2 MX1 MYO1E MYO7A NAB1 NAPA NASP NCF4 NDFIP2 NEDD9 NFAT5 NR4A2 NRBP1 NUDT5 OAS3 OASL OS9 OSBPL3 P2RY10 PAM PARK7 PARP14 PDCD1 PDE7B PDLIM7 PELI1 PFKP PHEX PHLDA1 PHTF2 PKM PLPP1 PLSCR1 PMF1 PMF1-BGLAP PON2 PPM1G PPM1M PRDM1 PRDX5 PRKAR1A PRKCH PSMA5 PSME2 PSTPIP1 PTGIS PTMS PTPN11 PTPN22 PTPN7 RAB27A RALGDS RBPJ RFX5 RGS1 RGS2 RHBDD2 RHOH RIN3 RNF19A RNF31 SAMD9L SAMSN1 SARDH SCO2 SEL1L3 SEMA4A SIRPG SLA SLC2A8 SLC4A5 SNAP47 SNX17 SNX9 SP140 SPTAN1 SRGAP3 SRGN SRI SSH1 STAM STARD4 STAT3 SUSD6 SYNGR2 TBC1D4 TBK1 TBL1XR1 TET2 TFRC TIGIT TNFAIP3 TNFRSF1B TNFRSF9 TNFSF4 TNS3 TOX TOX2 TPI1 TRAF5 TRAFD1 TRPS1 TTC24 TTYH3 TYMP UBASH3B UBE2L6 VAMP5 VCAM1 VMP1 WARS1 WHRN YARS1 ZBED2 ZFP36L1 ZMYM5 ZNF79

Column: 42003_2022_4093_MOESM3_ESM.csv--Zhang2019_Naive_CD4_T_cell
Caption: efforts, we performed DE analysis on the eight public scRNA-seq datasets presented in Table **1**  Supplementary Data 1
Genes (32): ABLIM1 ACTN1 C1orf162 CCR7 CD55 EEF1B2 EIF3L FAM117B FHIT GIMAP5 GIMAP8 GPR183 IL7R LDLRAP1 LRRN3 MAL MYC NELL2 NOSIP PRKCA RPS5 RSL1D1 SATB1 SERINC5 SLC40A1 SVIL TCF7 TESPA1 TMEM204 TRABD2A TSHZ2 TXK

Column: 42003_2022_4093_MOESM3_ESM.csv--Zhang2019_T_helper_cell
Caption: efforts, we performed DE analysis on the eight public scRNA-seq datasets presented in Table **1**  Supplementary Data 1
Genes (10): ABCB1 CAPG CD69 DPP4 DUSP1 GZMK IFNGR1 PARP8 PVRIG SLC4A10

Column: 42003_2022_4093_MOESM3_ESM.csv--Zhang2019_Exhausted_CD4_T_cell
Caption: efforts, we performed DE analysis on the eight public scRNA-seq datasets presented in Table **1**  Supplementary Data 1
Genes (113): ADAM19 AHI1 AKAP5 AKR1A1 ARHGAP9 ASB2 ATP6V1A ATXN1 BATF BBLN BST2 BTLA CAMK1 CAPZB CCDC50 CD38 CD82 CD84 CDKN2A CHN1 CKAP2 CLTC CREM CTLA4 CTSD CXCL13 DBNL DNPH1 DR1 DUSP4 ENTPD1 EPSTI1 ETV7 F2R FUT8 GALM GAPDH GBP4 GNG4 GSPT1 HAVCR2 HNRNPK ICOS IFI27L2 IFI35 IFNG IGFLR1 IKZF3 IL21 ITGA2 ITM2A KCNK5 LAP3 LASP1 LIMA1 LIMS1 LYST MAF MAP1LC3A MAPKAPK3 METTL8 N4BP2 NAB1 NDFIP2 NMI NR3C1 NUTF2 OGG1 PDCD1 PDE7B PHEX PHTF2 PKM PRKAG1 PRKAR1A PSME2 PTPN11 PTTG1 RAB11FIP1 RABGAP1L RBPJ RGS1 RGS2 RHBDD2 RILPL2 RNF19A SARDH SFXN1 SIRPG SLC6A6 SLC9A9 SMC5 SPOCK2 SRGN ST8SIA1 SUSD6 SYNJ1 TBC1D2B TBXAS1 TIGIT TNFRSF18 TNFSF8 TOX TOX2 TPI1 TRAF3 TRPS1 UBE2L6 UQCRH WARS1 WSB2 ZBED2 ZEB1

Column: 42003_2022_4093_MOESM3_ESM.csv--Zhang2019_CD4_cytotoxic_T_cell
Caption: efforts, we performed DE analysis on the eight public scRNA-seq datasets presented in Table **1**  Supplementary Data 1
Genes (89): A2M ABCA2 ABI3 ADGRG1 ADGRG5 ADRB2 AGPAT4 AHNAK AKR1C3 APMAP ARL4C ARL5A C12orf75 C1orf21 CCL4 CCL5 CD244 CD300A CEP78 CHST12 CST7 CTSW CX3CR1 DSTN EFHD2 FCGR3A FCRL6 FGFBP2 FGR GK5 GLUL GNLY GSTP1 GZMA GZMB GZMH GZMM HOPX KLRG1 LGR6 LILRB1 LITAF LLGL2 LPCAT1 LYAR MBP MYBL1 MYO1F NKG7 NPRL2 OSBPL5 PAFAH2 PATL2 PLEK PLEKHA1 PLEKHG3 POFUT4 PRF1 PROK2 PRSS23 PTCH1 PTGDS PTPN4 PXN PZP RAB29 RAP1B RAP2B RASSF1 RUNX3 S1PR5 SAMD3 SH3BP5 SLAMF7 SLC2A1 SPN SPON2 SUN2 SYNE1 SYNE2 TARP TGFBR3 TM4SF19 TMEM181 TTC16 TTC38 VCL ZEB2 ZNF683

Column: 42003_2022_4093_MOESM3_ESM.csv--Zhang2019_Myoblast
Caption: efforts, we performed DE analysis on the eight public scRNA-seq datasets presented in Table **1**  Supplementary Data 1
Genes (7): CDC20 CDK1 ID1 ID3 MYOG PCNA TTN

Column: 42003_2022_4093_MOESM3_ESM.csv--Zhang2019_Liver_bud_hepatic_cell
Caption: efforts, we performed DE analysis on the eight public scRNA-seq datasets presented in Table **1**  Supplementary Data 1
Genes (201): AADAC ABHD14B ABLIM3 ACSL1 AHSP AIMP2 AK2 AKR1C1 AKR1C2 ALAS2 ALB ALG8 AMBP APOH APOL1 ASNSD1 AZGP1 BHMT2 BID C19orf33 C1R C1S CARHSP1 CASP7 CCL20 CD47 CD58 CDC37L1 CFH CFHR1 CHCHD2 CKLF CLDN1 CPB2 CPM CPNE8 CSRP1 CYP2J2 CYP3A7 CYP4V2 DDX21 DIAPH2 DNAJC12 DPM3 DUSP23 ECT2 EFHD2 EIF1AY ELOVL5 EMP2 EMP3 ENPP1 ERICH5 ESF1 EVA1A F5 FAM216A FARSB FILIP1L FKBP4 FKBP5 FSTL3 FTH1 FXYD1 FXYD2 GAL GBP1 GC GLIPR1 GLRX2 GMNN GNAI1 GPX7 GTF3A H2AC19 H2AJ H2BC12 HP HPD HPRT1 HS3ST3B1 HSPB1 HYPK IDI1 IFI30 IFI6 IFITM3 IFNAR2 IGFBP4 IL1R1 INO80C IP6K3 IRAK2 ITIH2 KHDRBS3 KLHL2 KYNU LBP LECT2 LMCD1 LRRC61 LTV1 LYRM4 MASP2 MBNL1 MCL1 MET METTL5 MGLL MRPL33 MRPS28 MT1A MT1E MT1F MT1G MT1H MT1HL1 MT1M MT1X MT2A MYC NDUFAF2 NDUFAF4 NFIC NIP7 NME1 NMI NOP16 NR1H4 OPN3 ORM1 ORM2 OSMR P2RY6 PALMD PCF11 PCOLCE2 PDLIM7 PID1 PLEK2 PLP2 POLE3 POLE4 POLR3K PON3 PPIA PPIF PRG4 PSME2 PTRH1 RAB27A RAB31 RAB32 RARRES2 RBP1 RCL1 RHOB RHOQ RRAD RRP15 RSU1 S100A6 SAA1 SAA2 SAA4 SCN9A SDSL SEC14L2 SERPINA3 SERPINA4 SERPINB8 SERPINC1 SERPINE1 SERPINF1 SF3B5 SFN SIRPA SLC16A7 SLC38A2 SNRPA SOD2 SP110 SPP2 SPRYD7 STEAP3 SVIP TGFBI TGM2 TIMP1 TMEM109 TMEM176A TMEM176B TNFSF14 TUBA1B TUBA4A TYW3 UGP2 UGT2B4 UGT2B7 VAMP5 VIM

Column: 42003_2022_4093_MOESM3_ESM.csv--Zhang2019_Basal_cell
Caption: efforts, we performed DE analysis on the eight public scRNA-seq datasets presented in Table **1**  Supplementary Data 1
Genes (98): ACKR3 ADH7 ANXA8 ANXA8L1 AQP3 ARL4D ATP1B3 BMP7 CAPG CAV1 CCND2 CD109 CLCA2 CLCA4 CLDN1 CLMB COL17A1 CSTA DAPL1 DSC3 DSG3 DUSP7 FABP5 FAT2 FBLN1 FGFBP1 GJB3 GLTP GM2A GPC1 GPNMB GPR15LG GPX2 HSPB1 IFI27L2 IGFBP6 IL1RN IL20RB ITGA6 JUP KRT13 KRT14 KRT15 KRT16 KRT17 KRT4 KRT5 KRT6A KRT6B KRT6C LAD1 LGALS7 LGALS7B LOXL4 LY6D LYPD3 MMP28 MT1X NOTCH1 NRARP NXN PGM2 PHLDA3 PKP1 PKP3 PLAT PLP2 POLR2J3 PPP1R13L PTTG1 RAB38 RARG S100A10 S100A14 S100A16 S100A2 S100A8 SDC1 SERPINB1 SERPINB13 SERPINB2 SERPINB5 SFN SH3BGRL3 SOX15 SPINK5 SPRR1A SPRR1B THBD TIMP1 TMEM43 TNS4 TP63 TRIM7 TUBB6 WNT10A ZNF385A ZYX

Column: 42003_2022_4093_MOESM3_ESM.csv--Zhang2019_Secretory_cell
Caption: efforts, we performed DE analysis on the eight public scRNA-seq datasets presented in Table **1**  Supplementary Data 1
Genes (74): ALDH1A3 AMOTL2 ANPEP ANTXR1 C3 CA13 CAPN13 CD74 CEACAM6 CFB CFH CILP CP CPD CREB3L1 CTSC CX3CL1 CXCL1 CXCL2 CXCL6 CXCL8 CYFIP2 DTX4 FNDC3B GABRP HLA-A HLA-DMA HLA-DMB HLA-DPA1 HLA-DPB1 HLA-DQA1 HLA-DQA2 HLA-DQB1 HLA-DRA HLA-DRB1 HLA-DRB5 IFITM1 IFITM3 IL1R1 KNCN LGALS9 LYPD2 MSMB MUC5B NCCRP1 PDZK1IP1 PGLYRP4 PI3 PIGR PITX2 PLAAT4 PLK2 PODXL PPP1R16B PRR5L PRSS23 RARRES1 SCGB1A1 SCGB3A1 SERPINA3 SERPINB7 SLC26A2 SLC34A2 SLC4A4 SLC6A14 SLPI STEAP4 TGM2 TMEM45A UBD VGLL1 VMO1 XBP1 ZG16B

Column: 42003_2022_4093_MOESM3_ESM.csv--Zhang2019_Ciliated_cell
Caption: efforts, we performed DE analysis on the eight public scRNA-seq datasets presented in Table **1**  Supplementary Data 1
Genes (275): ACAD11 AGBL5 AGR3 AHSA1 AK1 AKAP14 ALDH3A1 ALDH3B1 ALDH9A1 AMZ2 ANG ANKRD37 ANKRD65 ANKRD66 AP3M2 APOBEC4 APOO ARHGAP39 ARL3 ARLN ATF3 AZIN1 B3GNT7 B9D1 B9D2 BASP1 BBS9 BSCL2 BTBD3 C11orf52 C11orf97 C12orf75 C2orf81 C5orf15 CALM1 CALML4 CAPS CAPSL CARS1 CAST CBY1 CCDC170 CCDC181 CCDC33 CCDC60 CCDC74B CCDC81 CCL15 CCN2 CD59 CETN2 CFAP141 CFAP144 CFAP251 CFAP276 CFAP90 CFAP95 CIB1 CIBAR2 CIMAP1B CIMAP3 CIMIP1 CIMIP2B CKB CRIP1 CST6 CSTPP1 CTBS CTF1 CTSS CTXN1 CWH43 CYB561A3 CYGB CYP4B1 CYSTM1 DALRD3 DAW1 DMKN DNAAF11 DNAAF19 DNAAF3 DNAAF6 DNAAF8 DNAI4 DNAI7 DNAJB2 DNAL4 DNPH1 DPCD DRC1 DRC2 DRC9 DYNC2LI1 DYNLL1 DYNLRB2 DYNLT1 DYNLT2B DYNLT4 EBNA1BP2 ECRG4 EEF2K EFCAB10 EFHC2 ENDOG ENKUR ENPP5 ERF ERICH2 ERICH5 EZR FAM174A FAM216B FAM229B FAM81B FBXO15 FBXW9 FOCAD FUZ FXYD3 GALC GET1 GPR162 GPX4 H1-2 H2AC18 H2AC19 H2AJ H2BC5 HBB HIPK1 HMGN3 HOATZ HS3ST6 HSP90AA1 HSPBP1 IFI27 IFT22 IFT43 IFT46 IFT52 IFT57 IGFBP7 IK INO80B IQCE IQCH IQCK ISCA2 JOSD2 KCNE1 KCNRG KIF19 KIF9 KLHDC9 KLHL13 LAP3 LIAT1 LOC728392 LRRC10B LRRC23 LRRC34 LRRC45 LRRC46 LRRC73 LRWD1 LXN LYPLA2 MAPK8IP1 MAPRE3 MGMT MIA MLF1 MORN2 MORN5 MSRB1 MTSS2 MYCBP NAT14 NHLRC4 NME5 NME7 NQO1 NSMCE1 ODAD2 ODAD4 ORMDL2 PACRG PAIP2 PIERCE1 PIH1D2 PITPNM1 PLAAT2 PLAAT3 PLAC8 PLEKHB1 PNMA1 POLR2I PPIL6 PPP1R14C PPP1R7 PRDX1 PRDX5 PRKAR1A PRPS1 PSCA PSENEN PSMB10 RBKS RHPN2 RIIAD1 RITA1 ROPN1L RPA3 RRAD RRAGA RSPH1 RSPH4A RTP4 RUVBL1 RUVBL2 SAA2 SAA2-SAA4 SAA4 SCGB2A1 SDHC SLAIN2 SMIM22 SMYD2 SNTN SOD1 SPA17 SPAG16 SPAG6 SPC25 SPMIP6 SRI SSB STMND1 STOML3 STX2 STYXL1 TCTN1 TEKT1 TM9SF1 TMEM107 TMEM190 TMEM231 TMEM254 TOMM34 TPPP TPPP3 TRIM32 TSPAN1 TSPAN19 TSTD1 TUBA1A TUBA4B TUBB4B UCP2 UFC1 UGDH ULK4 UNC119B VCF2 VIM VRK3 VWA3B VWA5A WDR38 WDR54 ZDHHC1 ZMYND12 ZNF688 ZNHIT2
